Paper: PMC6825860
Gene lists read by software from the paper's tables and supplementary files (Rummagene). Names were converted to human gene symbols, whatever the organism studied; row order is not kept.

Column: MGG3-7-e877-s001.xlsx-Plan1-Unnamed_4
Caption: in 110 families, and 27 of those were new variants (Tables 2 and Appendix **S1**)  Click here for additional data file
Genes (8): SLC37A4 PHKB PHKA2 AGL PYGL PHKG2 G6PC1 GYS2
